Paper: PMC3166272
Source: Rummagene, which extracts columns of genes from supplementary tables. Genes are given as human symbols even where the study used another organism, and not in the table's order.

Column: 1756-0500-4-275.nxml--Gene_Symbol
Caption: meningiomas and normal control tissue with an average expression stability value (M) value of 0.**5**  Ranking of ten candidate reference genes in meningiomas based on average expression stability value as calculated by Bestkeeper-1 and NormFinderGene nameMRPL19POP4IPO8PPIAPGK1EIF2B1GAPDHCASC3RPL37AACTB
Genes (31): ABL1 ACTB B2M CASC3 CDKN1A CDKN1B EIF2B1 ELF1 GADD45A GAPDH GUSB HMBS HPRT1 IPO8 MRPL19 MT-ATP6 PES1 PGK1 POLR2A POP4 PPIA PSMC4 PUM1 RPL30 RPL37A RPLP0 RPS17 TBP TFRC UBC YWHAZ

Column: 1756-0500-4-275.nxml--Gene_symbol; 1756-0500-4-275.nxml--Bestkeeper-1; 1756-0500-4-275.nxml--Unnamed_3
Genes (10): ACTB CASC3 EIF2B1 GAPDH IPO8 MRPL19 PGK1 POP4 PPIA RPL37A
